Paper: PMC11188121
Source: Rummagene, which extracts columns of genes from supplementary tables. Genes are given as human symbols even where the study used another organism, and not in the table's order.

Column: nihpp-2024.06.11.24308730v1.nxml-Table_1-Gene_Symbol; nihpp-2024.06.11.24308730v1.nxml-Table_2-Gene; media-2.xlsx-main-Unnamed_2; media-2.xlsx-Table_1_Summary-Unnamed_0; media-2.xlsx-Table_2_Top_SNP_results-Table_2_Summary_results_for_most_significant_SNP_-_expression_-_BMI_combination_identified_in_Discovery_FHS_sample; and 1 more
Genes (7): YPEL3 ZNF646 TMEM245 GSTM3 NT5C2 SPNS1 SNAPC3

Column: media-2.xlsx-ST2_transcript-SNP-Unnamed_5
Genes (41): CLN6 NUP88 PDZK1IP1 STX4 CTNNAL1 RPAIN NEGR1 SNAPC3 TMEM245 ILRUN VIL1 BCKDK NUP160 ETV5 PTPRJ TMOD2 CCDC171 YPEL3 SNRPC HSD17B12 MAPK3 BBS4 FAM47E BLTP3A TAL1 GSTM2 SGF29 ADPGK ZNF646 GTF3A TUFM USP37 GSTM3 TLR4 SPNS1 C1QBP RPTOR NT5C2 SLC39A13 MTCH2 GBE1

Column: media-2.xlsx-ST3_transcript-BMI-Unnamed_4
Genes (52): NUP88 TAL1 MNT SNAPC3 RIOK3 BLTP3A ILRUN ZNF768 SNRPC GTF3A TMOD2 LMOD1 TLR4 RASA2 MTIF3 SPNS1 SCARB2 WBP1L HMGCR TSHZ2 CLN6 OLFM4 IFT38 MAN1A1 GSTM3 YPEL3 ZNF646 C1QBP FAXDC2 TMEM245 RPTOR HSD17B12 PGPEP1 MAPK3 SLC39A13 HCAR3 CTNNAL1 PTPRJ GALNT10 CRK GBE1 USP37 DDB2 ARFGAP2 FPGT ADPGK PDZK1IP1 FAM47E NT5C2 TAF11 LNX2 MTCH2
